Paper: PMC12847607
Source: Rummagene, which extracts columns of genes from supplementary tables. Genes are given as human symbols even where the study used another organism, and not in the table's order.

Column: 262_2025_4283_MOESM2_ESM.docx-1-Gene
Genes (5): ACTB CD69 GZMB LAMP1 TIGIT

Column: 262_2025_4283_MOESM2_ESM.docx-2-Antibody
Genes (5): CD69 GAPDH PECAM1 PVR VEGFA
